Source: Rummagene, which extracts columns of genes from supplementary tables. Genes are given as human symbols even where the study used another organism, and not in the table's order.

Genes (10): APOE, ARSA, CCL13, AGRN, BDNF, ANXA5, CALB2, CCL11, BASP1, BACE1
Column: 11060_2026_5839_MOESM1_ESM.pdf-0-ACHE

Genes (18): CST3, CX3CL1, CCL3, CHI3L1, CXCL8, CRP, CSF2, CNTN2, CCL26, DDC, CHIT1, CCL4, ENO2, CD63, CD40LG, CXCL1, CRH, CXCL10
Column: 11060_2026_5839_MOESM1_ESM.pdf-0-CCL22

Genes (17): FLT1, IL16, GDNF, IGFBP7, FOLR1, GDI1, GFAP, IGF1R, IL15, GDF15, IFNG, HTT, IL10, GOT1, HBA1, ICAM1, IL13
Column: 11060_2026_5839_MOESM1_ESM.pdf-0-FGF2

Genes (18): MME, IL33, IL9, KDR, IL4, NGF, IL6R, NEFL, NPTX1, MDH1, IL7, IL6, KLK6, NEFH, IL5, MSLN, IL2, MAPT
Column: 11060_2026_5839_MOESM1_ESM.pdf-0-IL1B

Genes (17): PGF, RUVBL2, POSTN, PDGFRB, SFTPD, PRDX6, PTN, PSEN1, PGK1, PDLIM5, PARK7, SAA1, SFRP1, S100A12, S100B, NRGN, REST
Column: 11060_2026_5839_MOESM1_ESM.pdf-0-NPY

Genes (18): UCHL1, VSNL1, TNF, SNCB, VEGFD, TREM1, TIMP3, VCAM1, TEK, TAFA5, SOD1, TARDBP, SQSTM1, TREM2, VGF, VEGFA, SNCA, UBB
Column: 11060_2026_5839_MOESM1_ESM.pdf-0-SNAP25

Genes (12): CCL17, NPTX2, IL18, IL17A, FABP3, FCN2, YWHAZ, SMOC1, CCL2, NPTXR, YWHAG, SLIT2
Column: 11060_2026_5839_MOESM1_ESM.pdf-0-pSNCA-129

Paper: PMC13723690
